Paper: PMC7156396
Gene lists read by software from the paper's tables and supplementary files (Rummagene). Names were converted to human gene symbols, whatever the organism studied; row order is not kept.

Column: 41467_2020_15574_MOESM5_ESM.xlsx-Mut_-_BasalCL_vs_Basal-Gene; 41467_2020_15574_MOESM5_ESM.xlsx-Mut_-_LumACL_vs_LumA-Gene; 41467_2020_15574_MOESM5_ESM.xlsx-Mut_-_NormalCL_vs_Normal-Gene; 41467_2020_15574_MOESM5_ESM.xlsx-Mut-BasalCoreCLvsBL_BLOtherCL-Gene
Caption: No putative driver**2**  Supplementary Data 2
Genes (171): ACVRL1 ADGRA2 AFDN AFF2 AGMO AGTR2 AHNAK AHNAK2 AKAP9 AKT1 AKT2 ALK APC ARID1A ARID1B ARID2 ARID5B ASXL1 ASXL2 ATR BAP1 BCAS3 BIRC6 BRAF BRCA1 BRCA2 BRIP1 CACNA2D3 CASP8 CBFB CCND3 CDH1 CDKN1B CDKN2A CHD1 CHEK2 CLK3 CLRN2 COL12A1 COL22A1 COL6A3 CTCF CTNNA1 CTNNA3 DCAF4L2 DNAH11 DNAH2 DNAH5 DTWD2 EGFR EP300 ERBB2 ERBB3 ERBB4 FAM20C FANCA FANCD2 FBXW7 FLT3 FOXO1 FOXO3 FOXP1 FRMD3 GATA3 GH1 GLDC GPR32 GPS2 HDAC9 HERC2 HRAS JAK1 KDM3A KDM6A KLRG1 KMT2C KRAS L1CAM LAMA2 LAMB3 LARGE1 LDLRAP1 LIFR LIPI MAGEA8 MAP2K4 MAP3K1 MAP3K10 MAP3K13 MBL2 MEN1 MTAP MUC16 MYH9 MYO1A MYO3A NCOA3 NCOR1 NCOR2 NDFIP1 NEK1 NF1 NF2 NOTCH1 NPNT NR2F1 NR3C1 NRAS NRG3 NT5E OR6A2 PALLD PBRM1 PDE4DIP PIK3CA PIK3R1 PPP2CB PPP2R2A PRKACG PRKCE PRKCQ PRKCZ PRKG1 PRPS2 PRR16 PTEN PTPN22 PTPRD PTPRM RASGEF1B RB1 ROS1 RPGR RUNX1 RYR2 SBNO1 SETD1A SETD2 SETDB1 SF3B1 SGCD SHANK2 SIAH1 SIK1 SIK2 SMAD2 SMAD4 SMARCB1 SMARCC1 SMARCC2 SMARCD1 SPACA1 STAB2 STK11 STMN2 SYNE1 TAF1 TAF4B TBL1XR1 TBX3 TG THADA THSD7A TP53 TTYH1 UBR5 USH2A USP28 USP9X UTRN ZFP36L1

Column: 41467_2020_15574_MOESM5_ESM.xlsx-CNA_-_BasalCL_vs_Basal-Gene; 41467_2020_15574_MOESM5_ESM.xlsx-CNA_-_LumACL_vs_LumA-Gene; 41467_2020_15574_MOESM5_ESM.xlsx-CNA_-_NormalCL_vs_Normal-Gene; 41467_2020_15574_MOESM5_ESM.xlsx-CNA-BasalCoreCLvsBL_BLOtherCL-Gene
Caption: No putative driver**2**  Supplementary Data 2
Genes (65): AKT2 ALK AMER1 APC APOBEC3B ARID1A ATM AXIN1 BIRC3 BRCA1 BRCA2 CCNE1 CDKN2A CDKN2C DROSHA EGFR ERBB2 ERG FANCA FANCC FANCD2 FBXO11 FBXW7 FLT4 GPC3 IKZF1 JUN KAT6A KDM6A LATS2 LMO1 LRP1B MAP2K4 MDM2 MDM4 MEN1 MITF MLH1 MSH2 MYC MYCL MYCN NF1 NF2 NKX2-1 NSD3 NTRK1 PAX5 PBRM1 PPM1D PRDM1 PTEN RAF1 RB1 REL SMAD4 SMARCB1 SOX2 STK11 SUFU TNFAIP3 TSC1 TSC2 VHL WT1
